Paper: PMC7418412
Gene lists read by software from the paper's tables and supplementary files (Rummagene). Names were converted to human gene symbols, whatever the organism studied; row order is not kept.

Column: 13148_2020_Article_904.nxml--Gene
Caption: of 25 genes in association with different stages of CRC and its precursors (Table **1**)  Overview of DNA methylation markers in stool evaluated for detection of different stages of colorectal cancer (CRC) and its precursorsmiR-34aITGA4TLX2MLH1BMP3SFRP2SNCAOSMRTFPI2GATA4SDC2CDKN2AMGMTVIMmiR-34b/cWIF-1COL4A1COL4A2ING1SPARTFBN1NDRG4HIC1GATA5RASSF2
Genes (18): CDKN2A, COL4A1, COL4A2, FBN1, GATA4, GATA5, HIC1, ING1, ITGA4, NDRG4, OSMR, SDC2, SFRP2, SNCA, SPART, TLX2, VIM, WIF1
